Source: Rummagene, which extracts columns of genes from supplementary tables. Genes are given as human symbols even where the study used another organism, and not in the table's order.

Genes (727): ABCC8, ABHD18, ABT1, ACKR3, ACSM3, ACTG1, ACVR2B, AGO1, AGO2, AGO3, AHNAK, AHR, AJUBA, AK2, AKAP11, AKAP13, AKIRIN1, AKIRIN2, ALDOA, ALG8, AMOT, ANKFY1, ANKRD17, ANKRD46, ANKRD52, ANP32E, ANXA1, AP3M1, APAF1, APPBP2, ARCN1, ARHGAP21, ARHGAP28, ARID5B, ARK2N, ARL5B, ARL6IP1, ARRDC3, ASAP1, ASB6, ASCC3, ASPM, ATAD2B, ATF4, ATF7IP, ATG16L1, ATG2B, ATG9A, ATP11A, ATP1B3, ATP2A2, ATP2B4, ATP5MC3, ATP5MJ, ATP6AP1, ATP6V0B, ATP6V1B2, ATP6V1F, ATXN7L3B, AXL, B4GALT1, B4GALT4, BACH1, BAHD1, BAMBI, BAP1, BASP1, BCAR3, BCL10, BCL11A, BCL2, BCL2L12, BCL2L2, BCOR, BEST3, BHLHE40, BIRC3, BIRC6, BLOC1S2, BLOC1S5, BLZF1, BMPR1A, BMPR2, BPTF, BRAF, BRAP, BRD2, BTG1, BUB1, C5orf22, C5orf24, CACNB3, CALD1, CALM1, CALM3, CALU, CAPZA2, CAV1, CBX5, CC2D2A, CCDC126, CCDC47, CCNB1, CCND2, CCNJ, CD8A, CDC50A, CDK12, CDK16, CDK2, CDK5R1, CDKN1B, CDR2, CDYL, CEBPG, CELF2, CENPQ, CEP350, CFL1, CHD2, CHD7, CHERP, CKB, CLSTN1, CMTR2, CNIH1, CNNM2, CNNM4, CNOT7, CNOT9, COL1A2, COL3A1, COL8A2, COPB1, COPG1, CPD, CPE, CPEB3, CREBL2, CREBRF, CRYZ, CSDE1, CSGALNACT2, CSNK1D, CSNK1E, CSNK2A1, CTNND1, CYSTM1, DAB2IP, DAPK1, DCAF12, DCDC2, DCP1A, DCP2, DCTN4, DCTPP1, DDX18, DDX5, DDX6, DENND4B, DERL2, DESI2, DFFA, DGCR8, DHX9, DICER1, DIP2A, DKK1, DNAJB4, DNAJC27, DNM2, DNPEP, DOC2A, DONSON, DPM1, DPP8, DPY30, DSEL, DST, E2F2, E2F6, E2F7, EBF2, EEA1, EEF2, EIF4A1, EIF4G1, ELAVL1, ELF2, ENTPD4, EPHA3, EPHA7, ERBIN, ESF1, ESPL1, EXOC8, FADS2, FAM135A, FAM168A, FAM20B, FAM43A, FBL, FBN1, FBRSL1, FBXO3, FHIP1A, FJX1, FKTN, FLNC, FNIP1, FOXJ3, FSCN1, FXR1, G2E3, G3BP1, GALNT6, GATA6, GBE1, GC, GCAT, GLRX3, GNB5, GNG5, GOLGA5, GPATCH8, GPS1, GXYLT1, H2AX, H3-3B, H3C1, HAND1, HAUS2, HCFC1, HDHD2, HEATR1, HECTD1, HECTD4, HELLS, HELZ, HERC2, HIF1A, HMGA2, HMGXB4, HMMR, HOOK3, HOXA5, HOXA7, HOXA9, HOXB6, HOXB7, HOXB8, HOXC6, HOXC8, HSD17B10, HSP90AA1, HSPA1A, HSPA4L, HTR1D, HYCC1, IARS1, IDH1, IFIH1, IFT140, IGDCC3, IGDCC4, IGF2BP1, IGF2BP3, IGFBP3, IGFBP7, ING5, INTS14, IPO7, IPO8, IREB2, ITGA3, ITGB1, ITGB8, ITPRIPL2, JAGN1, JAM3, JUN, JUNB, KCNJ2, KDELR2, KDM5A, KHDC4, KIAA1549, KIF2A, KIF5B, KLHL15, KLHL28, KLHL29, KMT2D, KMT5A, KMT5B, KNL1, KPNA2, KPNA5, LAMB2, LAMTOR5, LAPTM4B, LARP4, LATS1, LCLAT1, LCOR, LDB1, LDB2, LDHB, LEMD3, LHX2, LIN28B, LMO7, LNPEP, LONP2, LPAR1, LPP, LRIG3, LRRC57, LRRC58, LTAP1, MAGT1, MAML3, MAP1A, MAP3K2, MAP3K21, MAPK1, MAPRE1, MARS2, MAT2A, MAU2, MBNL1, MBNL3, MCAT, MCL1, MCM3, MCM3AP, MDC1, MDM2, MED10, MED13, MED31, MEPCE, METTL17, MFHAS1, MGAT4B, MICA, MIDEAS, MIER1, MIER3, MIS12, MKI67, MLH3, MMS22L, MOAP1, MOSPD1, MRPL34, MRPL35, MRPL39, MRPL50, MRPS14, MRPS16, MRPS17, MRPS26, MRPS35, MSH2, MSH6, MT-ATP6, MT-CO3, MT-ND5, MTF2, MTHFR, MTMR14, MTNAP1, MYBL1, MYC, MYDGF, MYO19, MYO1E, MYO5A, MYOF, NAA30, NAP1L1, NDC1, NDFIP2, NDUFC2, NDUFV3, NF1, NFATC3, NFIC, NHLRC2, NHLRC3, NIPA2, NKIRAS1, NME4, NOL10, NOLC1, NPAT, NR2C2, NR2F6, NR4A2, NR6A1, NRARP, NRAS, NRXN3, NSD1, NSD3, NT5C2, NUCKS1, NUCLEOLIN, NUFIP2, NUP205, NUP62, OPA1, OR11H4, OTUD6B, OXA1L, P2RY1, P4HTM, PAFAH1B2, PAK2, PALD1, PALLD, PAN2, PAPOLA, PARD6B, PARS2, PAX3, PAXBP1, PCGF2, PCTP, PCYOX1L, PDCL, PDE12, PDP1, PEG10, PFKFB3, PHF10, PHF8, PHTF2, PIGO, PIKFYVE, PKP4, PLA2G12A, PLAT, PLEKHA8, PLK1, PLSCR4, PLXNA1, PMPCA, PNN, POFUT3, POFUT4, POLR3D, POU2F2, PPAN-P2RY11, PPP1CA, PPP1CC, PPP1R15B, PPP1R2, PPP1R3B, PPP2CA, PPP2R1A, PPP4C, PPP4R1, PPRC1, PPTC7, PRAF2, PRDM5, PREB, PRELID2, PRICKLE1, PRKACA, PRPF8, PRR3, PRSS23, PRTG, PSMB2, PSMB6, PSMD11, PSMD13, PSME4, PSMG2, PTCHD1, PTP4A1, PTPN2, PTPN4, PTPRG, PURA, PXK, PYGO1, RAB10, RAB23, RAB29, RAB31, RAB3IP, RAC1, RACK1, RAD1, RAF1, RALGPS2, RANBP10, RANBP2, RASSF3, RBBP6, RBM8A, RBPJ, RC3H1, RCOR3, RDH10, RDH11, RDX, REEP5, REPIN1, REV3L, RFX1, RGL2, RGS17, RHEB, RHOA, RHOBTB3, RIOX1, RMDN1, RNF10, RNF111, RNF122, RNF41, RNF44, RPA1, RPL27A, RPS25, RPS29, RRP1B, RTF1, RTL8A, RTL8C, RTN4, RUFY2, RUFY3, S100PBP, S1PR1, SAMD10, SATB2, SCAF11, SCAMP1, SCD, SDE2, SEC22C, SEC23IP, SERPINE1, SERTAD2, SESN2, SF3B5, SFMBT1, SGMS2, SHOC2, SIK1, SKI, SKP2, SLAIN1, SLC16A1, SLC19A2, SLC20A1, SLC23A2, SLC25A32, SLC30A1, SLC35E2B, SLC4A7, SLC5A6, SLC66A1, SLC6A15, SLC7A11, SLC9A6, SMAD4, SMC3, SMIM13, SNRPF, SNX16, SNX9, SON, SP1, SP100, SP3, SPG21, SPTSSA, SRD5A1, SREK1IP1, SRP9, SRRT, SRSF11, SSR1, SSX2IP, STAG1, STAT3, STK17B, STK38, STK40, STOX2, STPG1, STUB1, STX12, STX16, STX3, SUSD6, TAF5L, TASOR2, TATDN2, TBC1D14, TBC1D20, TBL1XR1, TES, TET1, TFRC, TGFB1I1, TGFBR1, TGFBR3, THBS2, TIGD5, TIMM10B, TIMM23, TJP1, TLE3, TM7SF3, TMBIM4, TMBIM6, TMED2, TMEM154, TMEM161B, TMEM178B, TMEM230, TMEM243, TMEM38B, TMEM41A, TMLHE, TMOD2, TMPO, TMTC3, TNFRSF11B, TNFRSF8, TNRC6A, TNRC6B, TOB1, TRA2A, TRAP1, TRIB1, TRIM27, TRIM37, TRIM44, TRIM65, TRMT1L, TSC2, TSC22D3, TSPAN12, TSPAN14, TSPAN3, TSPYL1, TTC17, TTI1, TUB, TUBB, TULP4, TXLNA, TXNDC12, TXNDC16, U2AF2, UBE2E1, UBE2R2, UBE2W, UHMK1, USP11, USP25, USP31, USP36, VAMP7, VASH1, VASH2, VCAN, VCL, VIM, VLDLR, VPS33A, WASL, WDR3, WDR6, WDR82, WDR91, WIPI1, WWC1, XBP1, XRN1, XYLT2, YAF2, YIPF6, YOD1, YPEL5, YTHDF1, YWHAB, ZBTB26, ZBTB33, ZBTB37, ZBTB6, ZCCHC14, ZCCHC9, ZDHHC5, ZFHX4, ZMYND11, ZNF146, ZNF148, ZNF223, ZNF260, ZNF264, ZNF281, ZNF283, ZNF462, ZNF473, ZNF507, ZNF512B, ZNF525, ZNF544, ZNF557, ZNF561, ZNF614, ZNF644, ZNF691, ZNF770, ZNF850, ZSWIM1, ZXDA
Column: oncotarget-08-96154-s004.xls-Targets-HG-IEN_vs_LG-IEN-Unnamed_17
Caption: were related to ‘microRNAs in cancer’, ‘proteoglycans in cancer’, ‘hepatitis B’ and ‘cell cycle’ (**Supplementary Table 4**)

Genes (1932): AAGAB, AARS1, AARS2, ABCA3, ABCD3, ABCE1, ABCF2, ABHD15, ABHD18, ABHD2, ABHD5, ABI3BP, ABL2, ACAA1, ACACA, ACADS, ACAT2, ACLY, ACSL4, ACTB, ACTR1A, ADAMTS1, ADAMTS5, ADM, ADO, ADRB1, ADRM1, AEBP2, AFAP1, AFDN, AFF4, AGO1, AGO4, AGPAT5, AHCYL1, AHCYL2, AHRR, AIDA, AIF1L, AK2, AKAP10, ALDH9A1, ALG8, ALKBH3, ALKBH4, ALKBH5, ALMS1, AMACR, AMMECR1, AMOTL1, ANAPC13, ANKH, ANKIB1, ANKLE2, ANKRA2, ANKRD13C, ANKS1A, ANO10, ANP32E, ANXA11, AP1G1, AP1S3, AP2B1, AP3D1, APH1B, APLP2, APOLD1, APPL1, APPL2, ARCN1, ARF1, ARFGEF2, ARHGDIA, ARHGEF10, ARID1A, ARID1B, ARID4B, ARIH1, ARL1, ARL2, ARL5B, ARMC1, ARMC8, ARPC2, ARPC5, ARPP19, ARRB1, ARRDC3, ARRDC4, ASAH1, ASAP1, ASAP2, ASB7, ASCL2, ASF1B, ASH1L, ASPH, ASPM, ASS1, ASXL2, ATAD3A, ATF7IP, ATG16L1, ATG5, ATM, ATMIN, ATOSA, ATOX1, ATP11A, ATP13A1, ATP1A1, ATP2A2, ATP2B4, ATP5F1A, ATP5F1B, ATP5PB, ATP5PF, ATP7B, ATP8B1, ATR, ATRX, ATXN1, ATXN1L, ATXN2L, ATXN3, ATXN7, AUP1, AURKA, AURKB, AXIN1, AXL, AZIN1, B4GALT2, BACH2, BAG6, BAK1, BAZ2A, BAZ2B, BBX, BCAT1, BCAT2, BCL11A, BCL2L11, BCL2L13, BCL6, BCL9, BCL9L, BCS1L, BDP1, BEND3, BFAR, BID, BLMH, BLTP1, BLTP2, BMAL2, BMP7, BMPR1A, BRAF, BRCC3, BRD2, BRD4, BRF1, BRI3BP, BRMS1L, BSDC1, BSG, BSN, BTAF1, BTBD2, BTBD7, BTF3, BTG2, BTK, BTRC, C11orf24, C12orf57, C19orf12, C1orf174, C21orf91, C2orf69, C6orf62, CA5B, CACFD1, CACUL1, CAD, CALD1, CAMK1D, CAMKV, CAMTA2, CAND1, CANX, CAPRIN1, CARM1, CARS1, CASK, CASP1, CBFA2T2, CBFB, CBR1, CBS, CBX2, CBX4, CBX5, CBX6, CC2D2A, CCAR1, CCDC181, CCDC186, CCDC28A, CCDC47, CCDC57, CCDC6, CCDC86, CCDC88C, CCN2, CCNB1, CCND1, CCND2, CCNE1, CCNE2, CCNI, CCNJ, CCNQ, CCSAP, CCT5, CCT6A, CCT7, CD276, CD2AP, CD2BP2, CD59, CD69, CDC20, CDC25A, CDC27, CDC37, CDC42SE1, CDH1, CDK1, CDK11A, CDK13, CDK5R1, CDK6, CDK9, CDKAL1, CDKN1B, CDKN3, CDS1, CDV3, CELF1, CELSR1, CELSR3, CEMIP2, CENPL, CEP135, CEP20, CEP55, CEP85, CEP97, CERK, CERS6, CES2, CFL2, CHAF1A, CHCHD2, CHCHD5, CHD7, CHD9, CHEK1, CHKA, CHMP7, CHN1, CHST9, CHTOP, CIC, CISD1, CIT, CKB, CLDN11, CLDND1, CLIC1, CLIC4, CLK1, CLNS1A, CLOCK, CLPP, CLSPN, CLTA, CLTC, CMTM6, CNDP2, CNEP1R1, CNIH1, CNNM4, CNOT1, COA7, COG3, COL12A1, COL18A1, COL19A1, COL1A2, COL4A1, COL4A2, COL5A1, COPB1, COPG1, COPS2, COPS6, COQ8A, CORO1C, CORO7-PAM16, COX18, COX4I1, COX8A, CPEB2, CPEB3, CPEB4, CPLANE1, CPNE3, CPSF6, CPSF7, CRBN, CREB3L2, CREBBP, CREBZF, CRK, CRKL, CRTC2, CRTC3, CSDE1, CSNK2B, CSPG5, CSTF1, CSTF2T, CTBP1, CTC1, CTCF, CTLA4, CTNNB1, CTNNBL1, CTSB, CTSZ, CTTN, CTTNBP2NL, CUL4A, CUL5, CUX1, CXCL16, CYB5R3, CYBRD1, CYP4V2, CYP7A1, DAB2IP, DACH1, DAG1, DAZAP1, DBF4, DBN1, DBT, DCAF12, DCAF16, DCAF6, DCAF8, DCBLD2, DCP2, DCTD, DCTN2, DDAH1, DDI2, DDIT4, DDRGK1, DDX17, DDX19A, DDX23, DDX39A, DDX3X, DDX3Y, DDX5, DDX55, DDX56, DDX6, DEDD2, DENND11, DENND4B, DENND5A, DENND6A, DEPDC1, DHCR24, DHRS3, DHRS7, DHRS7B, DHTKD1, DHX15, DHX16, DHX30, DHX36, DHX8, DIAPH1, DICER1, DIDO1, DIPK1B, DIPK2A, DKK3, DLG5, DLX6, DMXL1, DNAJA3, DNAJB12, DNAJB9, DNAJC13, DNAJC21, DNAJC27, DNAL1, DNM2, DNPH1, DOCK9, DOP1B, DORIP1, DOT1L, DPF3, DPPA4, DPY19L4, DPY30, DR1, DROSHA, DSCC1, DSE, DSEL, DSTN, DSTYK, DTL, DTWD2, DTX2, DUS2, DUSP1, DUSP10, DUSP11, DUSP12, DUSP4, DUSP5, DUSP6, DUSP8, DYNC1H1, DYNLL1, DYRK1A, DYRK2, E2F3, E4F1, EARS2, EBP, ECPAS, EDC4, EDEM1, EDEM3, EDRF1, EEF1A1, EEF1AKMT2, EEF2, EFCAB14, EFNA5, EFNB1, EFNB2, EFR3A, EFTUD2, EHBP1, EID2B, EIF1, EIF1AD, EIF2AK1, EIF2B2, EIF2S3, EIF3B, EIF3C, EIF3G, EIF3I, EIF3K, EIF4B, EIF4G2, EIF5B, ELAC2, ELF4, ELK3, ELK4, ELOA, ELOB, ELOF1, ELOVL4, ELOVL6, ELP1, ELP3, EMD, EMSY, ENO1, ENOPH1, ENTREP3, EP300, EPB41L3, EPG5, EPHA4, EPHA7, EPHB2, EPS8, ERAP1, ERCC6L, ERGIC1, ERGIC2, ERH, ERO1A, ESD, ESR2, ETFA, ETV6, EVI5, EXOC5, EXTL2, EYA4, EZH1, EZR, F8A1, F8A3, FADD, FAF1, FAM110C, FAM120A, FAM135A, FAM168B, FAM199X, FAM20C, FAM24B, FAM3A, FAM47E-STBD1, FAM91A1, FANCI, FANCM, FAR1, FARP2, FASN, FAU, FBN1, FBN2, FBXL19, FBXO28, FBXO30, FBXO45, FBXW11, FBXW2, FBXW7, FCSK, FDPS, FEM1B, FEM1C, FGD4, FGF2, FHIP2A, FHIP2B, FHL1, FHL2, FHOD1, FKBP1A, FKBP4, FKBP8, FKBPL, FLAD1, FLNA, FLNB, FLYWCH1, FMN2, FNDC3B, FNIP1, FNIP2, FOSL2, FOXJ3, FOXN2, FOXN3, FPGT-TNNI3K, FRAT2, FREM2, FRY, FTSJ1, FXR1, FYCO1, FYN, FZD6, G3BP2, GABARAPL2, GABPA, GADD45A, GAK, GALNT7, GAN, GANAB, GAPDH, GAPVD1, GAREM1, GARNL3, GATA2, GATA3, GATA6, GATAD2A, GATAD2B, GATM, GBP4, GCHFR, GCLC, GDAP2, GDF1, GDPD5, GEMIN6, GET4, GFPT2, GGA2, GGCT, GHITM, GID4, GIGYF2, GLCCI1, GLO1, GLOD4, GLYR1, GNA13, GNAI3, GNAQ, GNG7, GNPDA1, GNPNAT1, GOLGA1, GOLGA3, GOLGA4, GOLGA8A, GOLGA8B, GOLIM4, GOLM1, GOT2, GPATCH8, GPBP1L1, GPHRA, GPHRB, GPR137B, GPR137C, GPR180, GPX3, GRAMD1B, GRAMD2B, GRAMD4, GRHL1, GSK3B, GSPT1, GSTP1, GTF2A1, GTF3C1, GTF3C2, GTF3C4, GUCY1A1, GXYLT1, H1-10, H1-4, H2AC11, H2AC13, H2AC15, H2AC16, H2AC18, H2AC19, H2AC4, H2AC6, H2AC7, H2AZ2, H2BC5, H3-3B, H3-5, H3C1, H3C11, H3C12, H3C13, H3C14, H3C15, H3C2, H3C3, H3C4, H3C6, H4C1, H4C11, H4C12, H4C13, H4C14, H4C15, H4C16, H4C2, H4C3, H4C4, H4C5, H4C8, H4C9, HACD3, HACD4, HADHA, HAND1, HAUS1, HBP1, HCFC1, HCN2, HDAC1, HDAC2, HDGF, HEATR1, HEATR6, HECTD1, HELQ, HERC1, HERPUD2, HES1, HIF1AN, HIP1R, HIPK1, HIPK2, HIPK3, HIVEP1, HLA-DRA, HLA-E, HMGA2, HMGB1, HMGCR, HMGCS1, HMGXB3, HNF1B, HNRNPA1L2, HNRNPA2B1, HNRNPC, HNRNPF, HNRNPH1, HNRNPK, HNRNPLL, HNRNPM, HNRNPU, HOXA5, HOXA9, HOXC8, HPS6, HS3ST3A1, HSD17B10, HSP90AB1, HSP90B1, HSPA1A, HSPA1B, HSPA8, HSPBP1, HSPD1, HSPH1, HTT, HUS1B, HYCC2, HYPK, IARS2, IBTK, IER3IP1, IFI16, IFT172, IFT54, IGF1R, IGFBP5, IGSF1, IK, IKZF2, IKZF5, IL10RB, IL17RA, IL6ST, ILF2, INHBB, INSIG1, INSIG2, IPMK, IPO4, IPO5, IPO7, IPO9, IQGAP1, IQGAP2, IRAK1, IRAK1BP1, IRF1, IRF2BPL, IRGQ, IRS2, IRS4, ISM2, ITCH, ITGA3, ITGA5, ITGA6, ITGA8, ITGAV, ITGB8, ITM2A, ITPR1, ITPR3, ITPRID2, JADE1, JADE2, JAG2, JARID2, JMJD1C, JMJD6, JMY, JUN, KALRN, KANK2, KANSL2, KANSL3, KAT2A, KAT2B, KAT6A, KATNB1, KBTBD2, KBTBD6, KCNC1, KCNC4, KCTD2, KCTD20, KCTD5, KCTD7, KDELR1, KDM3B, KDM6B, KDSR, KHDRBS1, KHNYN, KHSRP, KIAA0232, KIAA1549, KIAA1671, KIF18B, KIF1A, KIF20A, KIF24, KIF2C, KIF3B, KIF5B, KIFBP, KIFC1, KLC2, KLF11, KLF12, KLF2, KLF3, KLF4, KLF6, KLHDC10, KLHL11, KLHL15, KLHL28, KLHL3, KLHL36, KLHL42, KMT2A, KMT2C, KMT2D, KMT5B, KPNA1, KPNA2, KPNA3, KPNA5, KPNA6, KPNB1, KPTN, KRAS, KRCC1, KRIT1, LAMC1, LAMP2, LAPTM4A, LARP1, LARS1, LATS1, LATS2, LBR, LCLAT1, LCOR, LDLR, LDLRAP1, LEPROT, LGR4, LHFPL2, LIMCH1, LIMD1, LIN54, LINS1, LLPH, LMBR1L, LMNB2, LMTK2, LNPEP, LONRF2, LONRF3, LPIN1, LRCH1, LRIG1, LRP3, LRP6, LRPAP1, LRRC27, LRRC58, LRRCC1, LSM14A, LSM7, LTBP1, LUC7L3, LUM, LXN, LYST, MACF1, MACIR, MAFG, MAFK, MAL2, MAML1, MAN2A1, MAP1B, MAP2K4, MAP3K20, MAP3K4, MAP3K6, MAP3K7, MAP4, MAPK1IP1L, MAPK8, MAPK9, MAPRE1, MARCKS, MAST4, MAU2, MAVS, MBD6, MBNL1, MBNL2, MBNL3, MBOAT2, MBTD1, MCCD1, MCL1, MCM3, MCM7, MCMBP, MCOLN2, MCUR1, MDM2, MDN1, ME2, MECOM, MECP2, MED13, MED13L, MED16, MED19, MEF2C, MEF2D, MEN1, MEPCE, METTL16, METTL21A, METTL2A, METTL2B, METTL6, MFN2, MFSD1, MIA3, MICU1, MIER1, MIER3, MIGA2, MINK1, MKI67, MKNK2, MKRN2, MLF2, MLX, MMD, MOAP1, MPG, MPP3, MRGBP, MRPL2, MRPL3, MRPL32, MRPL37, MRPL44, MRPL9, MRPS21, MRPS35, MSL1, MSL3, MT-CO1, MTAP, MTF1, MTF2, MTFMT, MTHFD2, MTHFSD, MTMR1, MTMR14, MTMR6, MTMR9, MTO1, MTPN, MTR, MYBBP1A, MYBL2, MYC, MYCBP, MYEF2, MYH2, MYH9, MYL6, MYLIP, MYNN, MYO18A, MYO19, MYO1B, MYO1C, MYO1D, MYO5A, MYO5C, MYO6, N4BP2, NAA25, NAA30, NAB1, NACC2, NADK, NAGA, NAPRT, NBR1, NCAPH, NCDN, NCK2, NCOA2, NCOA3, NDC1, NDRG3, NDST1, NDUFA5, NDUFA7, NDUFB10, NDUFS1, NDUFS5, NDUFV3, NECAP1, NEFH, NEFL, NEK2, NEK6, NEK7, NEO1, NEXMIF, NF2, NFAT5, NFATC2IP, NFE2L1, NFIA, NFIB, NFIC, NFKB1, NHSL1, NIBAN1, NIBAN2, NIPSNAP2, NKAPD1, NKX3-1, NLE1, NLK, NMD3, NOAZFP, NOC2L, NOL4L, NOLC1, NOTCH2, NPC2, NPLOC4, NPM1, NPTN, NPTX1, NR3C1, NRAS, NRF1, NRXN3, NSD1, NSD2, NSF, NSFL1C, NSMAF, NT5DC3, NTHL1, NTN4, NTPCR, NUCB1, NUCKS1, NUCLEOLIN, NUDCD1, NUDCD3, NUDT19, NUFIP2, NUP153, NUP155, NUP205, NUP210, NUP42, NUP43, NXN, OAZ1, OCIAD2, OGA, OGFR, OGT, OPHN1, OPTN, ORC5, ORC6, OSBPL2, OSBPL8, OSER1, OSGIN2, OTUD6A, OTUD6B, OTULIN, P3H2, P3H3, P4HB, PA2G4, PABPN1, PAG1, PALLD, PAM, PANK2, PANK3, PAPOLA, PAPSS2, PARK7, PAWR, PAX3, PAX9, PBX2, PCBP2, PCDH19, PCDH7, PCGF3, PCGF5, PCGF6, PCMTD1, PCNA, PCNX4, PCYT1B, PDAP1, PDCD6IP, PDE4D, PDE4DIP, PDHB, PDIA4, PDIK1L, PDLIM1, PDP2, PDPR, PDS5B, PDXK, PDZD8, PEAK1, PEBP1, PELI1, PER2, PEX5, PFDN2, PFDN6, PFKFB4, PFKM, PFN1, PGBD2, PGR, PHACTR2, PHACTR4, PHF10, PHF12, PHF13, PHGDH, PHIP, PHLDB2, PHLPP2, PHTF1, PHTF2, PI4K2A, PIAS4, PIGA, PIGS, PIK3C2A, PIK3CB, PIP4P1, PIP5K1C, PITPNA, PITPNM2, PITRM1, PITX1, PKDCC, PKM, PKN1, PKP4, PLA2G15, PLA2G4F, PLAG1, PLCG1, PLEKHA1, PLEKHB1, PLEKHB2, PLEKHG3, PLEKHH3, PLK2, PLP2, PLRG1, PMEPA1, PMM2, PMP22, PNISR, POGZ, POLE, POLI, POLR1F, POLR1G, POLR2D, POLR2I, POLR2L, POLR3A, POLRMT, POMGNT1, PON2, POP1, POP4, POR, POTEM, POU2F1, PPAN, PPARD, PPCS, PPIB, PPIL1, PPIP5K2, PPM1B, PPP1CC, PPP1R12A, PPP1R12C, PPP1R15B, PPP1R37, PPP1R3G, PPP2R1A, PPP2R2A, PPP4C, PPP4R3A, PPP4R4, PPP6C, PPP6R2, PPRC1, PPTC7, PRC1, PRDM15, PRDX3, PRDX5, PRELID1, PRKAR2A, PRKCA, PRKCE, PROX1, PRPF8, PRPSAP1, PRR11, PRR12, PRR14L, PRRC2B, PRRC2C, PSMA4, PSMA7, PSMB1, PSMB6, PSMC3, PSMD11, PSMD12, PSMD2, PSMD3, PSMD5, PSMF1, PSMG3, PTAR1, PTBP1, PTBP3, PTCHD1, PTEN, PTGER4, PTGES2, PTGFRN, PTK7, PTP4A2, PTPN13, PTPRD, PTPRJ, PTS, PURB, PUS7, PWP1, PWWP2A, PXN, PYGL, QKI, QNG1, QSER1, QSOX2, QTRT1, R3HDM4, RAB11A, RAB11FIP1, RAB12, RAB21, RAB23, RAB29, RAB36, RAB3B, RAB5A, RAB8A, RAB8B, RABEP1, RABGAP1, RABGEF1, RABGGTB, RAD17, RAD21, RAD23B, RAD54B, RALGAPB, RAN, RANBP2, RANGAP1, RAP1GDS1, RAP2C, RAPGEF3, RARS1, RASA1, RASA3, RASAL2, RASSF3, RAVER1, RBBP6, RBBP7, RBFOX2, RBM10, RBM12, RBM27, RBM4, RBM47, RBMS2, RBPJ, RBSN, RBX1, RC3H2, RCAN1, RCC1, RCC2, RCN3, RCOR1, RDH10, RECQL, RECQL5, RELCH, REV3L, REXO1, RFFL, RFX1, RGL1, RHEB, RHOT2, RHPN2, RIC1, RIC8A, RINT1, RIOK1, RIOX2, RLF, RNF103, RNF11, RNF121, RNF123, RNF128, RNF139, RNF141, RNF145, RNF180, RNF182, RNF2, RNF217, RNF38, RNF4, RNF40, RNF44, RNH1, RNPS1, RORA, RP2, RPA2, RPAIN, RPL11, RPL13A, RPL15, RPL18A, RPL22, RPL24, RPL27, RPL28, RPL3, RPL37, RPL39, RPL7A, RPL8, RPLP1, RPP14, RPS10, RPS14, RPS15, RPS15A, RPS23, RPS24, RPS25, RPS3A, RPS5, RPS6KA4, RPS8, RRBP1, RREB1, RRM1, RRN3, RRP9, RSBN1, RSPRY1, RTCB, RTL10, RTN4, RUVBL2, RXRB, S100A4, SACK1G, SACM1L, SACS, SAFB, SAMD9L, SAP18, SAP30, SAP30BP, SARAF, SARS2, SART3, SATB2, SBNO1, SCAF11, SCAF8, SCARB1, SCARB2, SCD, SCD5, SCLY, SCML2, SCN8A, SCYL2, SDC2, SEC14L1, SEC23A, SEC24A, SEL1L, SELENBP1, SELENOT, SELP, SEMA3A, SERINC1, SERINC5, SERP1, SERTAD3, SESN3, SETD1B, SETD2, SETD5, SETD7, SETDB1, SETDB2, SETX, SF1, SF3A3, SF3B1, SF3B3, SFXN1, SFXN5, SGK3, SGPP1, SH3BP4, SH3D19, SH3PXD2A, SHC3, SHISA5, SHISAL2B, SHMT2, SHOC2, SHPRH, SIK1, SIK2, SIKE1, SIN3A, SIN3B, SIPA1L1, SKI, SKIC3, SKIL, SKP1, SLAIN1, SLAIN2, SLC11A2, SLC12A4, SLC19A2, SLC1A5, SLC20A1, SLC25A3, SLC25A32, SLC25A33, SLC25A36, SLC25A38, SLC25A44, SLC2A6, SLC30A1, SLC33A1, SLC35A1, SLC35B3, SLC35E2B, SLC36A4, SLC37A3, SLC38A2, SLC39A8, SLC3A2, SLC40A1, SLC4A2, SLC4A7, SLC4A8, SLC60A2, SLC6A8, SLC6A9, SLC7A1, SLC7A11, SLC9A1, SLC9A7, SLFN5, SLX4, SMAD2, SMAD4, SMAD5, SMAD7, SMAP2, SMARCD2, SMC1A, SMC3, SMIM13, SMURF1, SNAPC1, SNF8, SNN, SNRK, SNRNP70, SNRPE, SNU13, SNX13, SNX25, SNX3, SNX30, SNX9, SOBP, SOX21, SOX4, SP3, SPAG5, SPARC, SPCS3, SPEN, SPOPL, SPRYD4, SPTAN1, SPTLC1, SRC, SREBF2, SREK1IP1, SRF, SRP9, SRPRA, SRPRB, SRRT, SRSF5, SSH1, SSR2, SSX2IP, ST6GAL2, STAG1, STARD4, STARD7, STAT3, STC2, STEAP3, STEEP1, STK25, STK35, STK38, STK4, STMN3, STRBP, STRN3, STX3, STYX, SUCLA2, SUCLG1, SUCLG2, SUFU, SUGP1, SUGP2, SUPT16H, SUPT5H, SURF4, SURF6, SV2A, SYNCRIP, SYNE2, SYNJ1, SYNPR, SYPL1, SYT1, SZRD1, TAB2, TAF1, TAF15, TALDO1, TANC2, TAOK1, TAOK2, TAS2R30, TAX1BP3, TBC1D10B, TBC1D9B, TBCEL, TBL1X, TBL1XR1, TBX3, TCF19, TCF3, TCF4, TCHP, TCOF1, TECPR2, TEF, TENT4A, TENT5A, TERF2, TES, TESK1, TET2, TEX10, TFAM, TFG, TFPI, TGFA, TGFBR1, TGFBRAP1, TGIF1, TGS1, THAP12, THBS1, THOC7, THUMPD1, TIAM2, TIMCC, TKT, TLE3, TLN1, TLR10, TM9SF3, TMA16, TMC7, TMCC1, TMCC3, TMED10, TMED5, TMED9, TMEM160, TMEM161A, TMEM184B, TMEM205, TMEM222, TMEM267, TMEM33, TMEM50A, TMEM50B, TMEM74, TMEM98, TMEM9B, TMF1, TMOD3, TMUB1, TMX4, TNFRSF10B, TNFRSF11B, TNFRSF13B, TNKS, TNKS2, TNPO1, TNRC6B, TNRC6C, TOB1, TOM1L1, TONSL, TOR1AIP2, TP63, TPCN1, TPD52L3, TPM3, TPPP, TPRN, TPT1, TRAF3, TRAF4, TRAM2, TRAP1, TRAPPC11, TRAPPC13, TRAPPC2, TRIB1, TRIM23, TRIM28, TRIM33, TRIP12, TRIP13, TRMT10C, TRMT6, TRMT61A, TSC22D2, TSPAN18, TSPAN3, TSPYL1, TSR1, TSTD2, TTC32, TTC5, TTC7B, TTC9, TTI1, TTL, TTLL7, TTPAL, TUB, TUBA1C, TUBB, TUBB2B, TUBB3, TUBB4B, TUBGCP2, TUFM, TULP4, TUSC2, TUT1, TUT4, TWIST1, TXLNA, TXLNG, TYMP, U2AF2, U2SURP, UBAC2, UBAP2L, UBE2D3, UBE2G1, UBE2H, UBE2K, UBE2Q2, UBE2R2, UBE2W, UBE2Z, UBE3C, UBE4B, UBIAD1, UBQLN1, UBR1, UBTD2, UBXN4, UCHL1, UCHL5, UFSP2, UGDH, UGP2, ULK1, UNC13B, UPF2, UQCRC2, URB2, USF2, USP1, USP10, USP11, USP13, USP28, USP31, USP33, USP36, USP38, USP45, USP9X, UTP15, VANGL1, VANGL2, VARS1, VAT1, VBP1, VCF1, VCL, VCPIP1, VCPKMT, VEZT, VIM, VKORC1L1, VLDLR, VPS35L, VPS37B, VPS41, VPS4B, VPS54, WAC, WASL, WDR1, WDR18, WDR19, WDR20, WDR26, WDR37, WDR6, WDR81, WDR83OS, WEE1, WIPF2, WNT5A, WSB2, XBP1, XPO1, XPOT, XRCC5, XRN1, XYLT2, YBX3, YIF1B, YIPF5, YPEL5, YWHAB, YWHAQ, ZBTB18, ZBTB22, ZBTB34, ZBTB37, ZBTB4, ZBTB7A, ZC3H11A, ZC3H18, ZC3HAV1, ZCCHC14, ZCCHC2, ZDHHC5, ZFC3H1, ZFHX3, ZFHX4, ZFP91, ZFYVE16, ZFYVE21, ZFYVE26, ZHX1, ZKSCAN1, ZMYM4, ZMYND8, ZNF121, ZNF140, ZNF148, ZNF174, ZNF211, ZNF217, ZNF224, ZNF24, ZNF264, ZNF267, ZNF276, ZNF28, ZNF282, ZNF354B, ZNF41, ZNF420, ZNF430, ZNF431, ZNF45, ZNF470, ZNF503, ZNF507, ZNF551, ZNF566, ZNF585A, ZNF598, ZNF615, ZNF622, ZNF629, ZNF644, ZNF654, ZNF672, ZNF678, ZNF681, ZNF687, ZNF703, ZNF721, ZNF730, ZNF770, ZNF772, ZNF776, ZNF780A, ZNF785, ZNF791, ZNF793, ZNF800, ZNF805, ZNF827, ZNF84, ZNF91, ZNHIT6, ZNRF2, ZSCAN25, ZSCAN26, ZWINT, ZXDA
Column: oncotarget-08-96154-s004.xls-Targets-HG-IEN_vs_LG-IEN-Unnamed_18
Caption: were related to ‘microRNAs in cancer’, ‘proteoglycans in cancer’, ‘hepatitis B’ and ‘cell cycle’ (**Supplementary Table 4**)

Paper: PMC5707088 (part 8 of 17)
